Paper: PMC10960138
Gene lists read by software from the paper's tables and supplementary files (Rummagene). Names were converted to human gene symbols, whatever the organism studied; row order is not kept.

Column: mmc1.docx-2-Gene_name
Genes (513): A1BG, A2M, AARS1, ACAA2, ACE, ACLY, ACP1, ACTBL2, ACTN4, ADD1, ADH5, ADIPOQ, ADSS2, AFM, AGO2, AGT, AHNAK, AHSG, AIFM1, AKR1C3, AKR7A2, ALB, ALCAM, ALDOA, ALDOC, ALPL, AMBP, ANPEP, ANXA2, ANXA3, AOC3, AP3B1, APCS, APMAP, APOA1, APOA2, APOA4, APOB, APOC1, APOC2, APOC3, APOD, APOE, APOF, APOH, APOL1, APOM, ARHGAP1, ARHGDIB, ARPC1B, ARPC3, ASS1, ATIC, ATP5F1A, ATP5F1B, ATP5PO, ATP6AP1, ATP6V1A, ATRN, AZGP1, B2M, B4GAT1, BCHE, BKGD, BST2, BTD, BZW1, C1QA, C1QB, C1QC, C1R, C1RL, C1S, C2, C3, C4A, C4B, C4BPA, C4BPB, C5, C6, C7, C8A, C8B, C8G, C9, CA1, CA2, CALM1, CAMK1, CAMK2D, CAMP, CAND1, CANX, CAP1, CARHSP1, CAST, CAT, CBS, CCAR2, CCDC25, CCT2, CCT3, CCT4, CCT7, CD14, CD163, CD44, CD5L, CDC5L, CDH1, CDK5RAP3, CEACAM8, CFB, CFD, CFH, CFHR2, CFI, CFL1, CFP, CHGA, CHI3L1, CHL1, CHORDC1, CKB, CLASP2, CLEC3B, CLIP2, CLU, CNDP1, CNDP2, COL1A1, COL6A1, COL6A3, CORO1B, CORO1C, CP, CPB2, CPN1, CPN2, CPS1, CRISP3, CRP, CRTAC1, CRYL1, CRYZ, CS, CSF1R, CSK, CST3, CTNND1, CTSD, CTSG, CTTN, CWC27, DARS2, DBH, DBI, DCD, DCTN1, DENR, DHX15, DIAPH1, DMD, DMGDH, DNM2, DNPEP, DOCK10, DSP, DSTN, ECHDC1, ECHS1, ECM1, EEA1, EFEMP1, EFTUD2, EGFR, EHD1, EIF3J, EIF4A1, EIF4A2, EMILIN1, ENO1, ENO2, EPHX2, ERAP2, EXOSC4, EZR, F10, F11, F12, F13A1, F13B, F2, F5, F9, FASN, FBL, FBLN1, FCGBP, FCGR3A, FCN2, FCN3, FERMT3, FETUB, FGA, FGB, FGG, FH, FKBP4, FLG, FLNA, FLNB, FLNC, FLT1, FN1, FTL, G6PD, GALK1, GAMT, GANAB, GAPDH, GAPDHS, GARS1, GART, GATM, GC, GCLC, GDI2, GGH, GLOD4, GOLGB1, GP1BA, GPC1, GPLD1, GPX3, GSN, GSTO1, GUCA2A, HABP2, HARS1, HBA1, HBB, HBD, HGD, HGFAC, HK1, HMGCS1, HNRNPA1, HNRNPAB, HNRNPH1, HNRNPU, HP, HP1BP3, HPR, HPX, HRG, HRNR, HSD17B10, HSP90AA1, HSP90B1, HSPA1A, HSPA4, HSPA5, HSPA9, HSPB1, HSPD1, HSPE1, HSPG2, HYOU1, ICOSLG, IDH1, IGF2, IGF2R, IGFALS, IGFBP3, IGLL5, ILF3, INF2, INPP5D, IQGAP2, ITGA2B, ITGA6, ITIH1, ITIH2, ITIH3, ITIH4, JCHAIN, JUP, KHSRP, KIF5B, KLKB1, KNG1, KPNB1, KRT1, KRT10, KRT17, KRT2, KRT20, KRT36, KRT4, KRT5, KRT75, KRT77, KRT9, LAMA4, LAMB1, LAMC1, LAMP1, LAMP2, LBP, LCAT, LDHA, LDHB, LGALS3BP, LMNB1, LMNB2, LPA, LRG1, LRP1, LUM, LYVE1, MAN1A1, MAP1B, MAP3K5, MAPK1, MAPRE1, MASP1, MCM2, ME2, MED30, MIA3, MINPP1, MMRN1, MON2, MPO, MRC1, MRC2, MSN, MST1, MUC16, MYH9, MYL6, MZB1, NAMPT, NARS1, NASP, NAXE, NCAM1, NCAM2, NCOR1, NENF, NID2, NPEPPS, NUP50, OLFM1, ORM1, ORM2, P4HB, PAICS, PCCA, PCCB, PCYOX1, PDCD11, PDGFRB, PDIA3, PDIA4, PECAM1, PEPD, PGLYRP2, PHB1, PHGDH, PI16, PKP3, PLD4, PLEC, PLEKHA6, PLG, PLIN1, PLIN3, PLTP, POLR2A, PON1, POR, PPBP, PPP2R1A, PPP3CA, PRDX2, PRDX3, PRDX6, PRG2, PRG4, PRKCSH, PROC, PROCR, PROS1, PROZ, PSMA2, PSMA5, PSMA7, PSMB1, PSMC3, PSMD1, PTBP1, PTGR1, PTPN6, PTPRF, PTPRG, PTPRJ, PXDN, PYGL, PYM1, PZP, QARS1, QDPR, QSOX1, RAB14, RAP1B, RBP4, RELCH, RHOG, ROCK2, RPIA, RPL12, RPS14, RPS24, RPS3, RPS4X, RPSA, RRBP1, RTN4, S100A8, S100A9, SAA4, SARNP, SBSN, SCIN, SDHA, SELENBP1, SELENOP, SELL, SEPTIN6, SEPTIN7, SERBP1, SERPINA1, SERPINA10, SERPINA3, SERPINA4, SERPINA5, SERPINA6, SERPINA7, SERPINB5, SERPINC1, SERPIND1, SERPINF1, SERPINF2, SERPING1, SERPINH1, SF3B6, SH3BGRL, SHBG, SLC3A2, SMC4, SND1, SOD1, SOD3, SPP2, SPTB, SPTBN1, SRRM2, STIP1, SUGT1, SULT1A1, TAGLN2, TBCA, TF, TGFBI, THBS1, THBS2, TKFC, TLN1, TMEM223, TMOD3, TNC, TOP2B, TPI1, TPM3, TRAP1, TRIM28, TTR, TWF2, TXNDC5, TXNRD2, TYMP, UBE2L3, UBE2Q1, UGP2, UNC45A, URB2, USP14, UTRN, VAPA, VASN, VASP, VCAM1, VCL, VDAC1, VIM, VTA1, VTN, VWF, WDR1, XPO1
